Paper: PMC13738406
Gene lists read by software from the paper's tables and supplementary files (Rummagene). Names were converted to human gene symbols, whatever the organism studied; row order is not kept.

Column: mmc4.docx-2-Protein_ID
Genes (7): EMD LBR LEMD2 LEMD3 LMNA LMNB1 SUN1
